Paper: PMC11566219
Source: Rummagene, which extracts columns of genes from supplementary tables. Genes are given as human symbols even where the study used another organism, and not in the table's order.

Column: 12871_2024_Article_2797.nxml-Table_1-Gene
Genes (5): ABCB1, COMT, CYP2B6, CYP2D6, OPRM1
